Paper: PMC12510404
Gene lists read by software from the paper's tables and supplementary files (Rummagene). Names were converted to human gene symbols, whatever the organism studied; row order is not kept.

Column: supplemental_information_bbaf531.xlsx-Table_S2-Unnamed_1
Genes (280): COQ10B MAN2C1 KBTBD7 SIX5 LGSN DCUN1D4 TWNK TEX10 NME4 ZNF532 PAIP1 NAPEPLD EXD2 GMCL1 FN3K C5orf34 G3BP2 MTG1 PPP2R3A SCN4B PDIA6 SLC25A3 YTHDF2 GIT1 SPATA2L DMWD MRM2 FBXL22 RFT1 MRPL43 FAM227B CDCA7 LAMC1 TMEM141 DSCC1 BMP6 GPX1 PRAM1 TP53INP1 EIF5A2 SLC23A3 STX1A OGFOD2 SIDT2 ARFGAP3 RNF43 MAFF DVL2 CMIP EVI2A SNX11 BCL2L13 ATP13A1 CNPPD1 RNASEK UBE2G2 CEP68 CHMP4B PRRT1 ANAPC16 SLC48A1 CCDC137 ME2 COL27A1 FKBPL TLE1 CHD4 POMZP3 MEGF9 CPSF7 PIP4K2A EIF3C ELP6 RPL8 CCR4 NF1 PARP6 VLDLR CASP7 CHMP3 PDGFC ELP2 ACOT2 SPNS1 CPEB4 CARS1 CKM HERC4 IMP3 MAPKBP1 ANP32E TAX1BP1 ASTE1 RPAP1 ZFAND2A PFN2 CLIP1 GSTM2 MAP3K13 SPINK8 NUCKS1 TMEM40 ETF1 RCBTB1 RFTN2 CASP3 CPT1C TMEM129 SH2B1 TSGA10 ZBTB46 PHACTR4 ARFGEF2 OPRL1 ENO4 SLC49A3 PNKD OXCT2 NUDT16L1 MPHOSPH9 TMEM63B OTUD4 IVD CNIH4 RAB4A OMG SNX18 RGP1 RSRC2 NOMO1 MYH7B GIN1 NBEAL2 RMC1 DHRS9 HELZ2 GPAM SNUPN HMGXB4 KLHL22 STIL HIVEP2 MDM4 SETD2 ZNFX1 NPIPB2 RNF145 DNASE2 ATP2A1 BAZ1B EHMT2 RNASET2 TRIM59 ZNF383 TNXB FNBP4 ATP8B3 TICAM1 NPIPA2 ERAP1 ZFP82 RTCB NSG2 PMPCB TAF4B KCNJ11 SLCO4A1 NDUFC2 IL1RN POLDIP3 ZNF713 NRDE2 ACTN1 MMS19 AP3B1 LDHB HIBCH ADGRF3 ESYT2 AAR2 MAU2 HTRA1 LRRC7 RNASEH2C ACOT4 CCSAP ITGA3 BAIAP2L1 KANSL2 ANKS6 KPTN LPAR5 AAMP RAP2A ARMC3 MLLT11 MSANTD3 APH1B TET2 MRPL54 STEAP3 GALC VPS37D PITPNM2 MRPL50 UBA7 MPPED2 TRIP11 HELZ SHQ1 SYNM RANBP2 PARP10 ERO1B MYO5C PHIP KLHL9 OCIAD1 DHTKD1 ZNF34 MNMIP1 ELAC1 KLHL27 DPH2 CD47 ISCA2 FGFR1 PHF13 RBMS1 C11orf65 USP36 CHST8 TOR2A INKA1 ZNF35 URM1 EVI2B BTRC SPDYE18 SHTN1 GBA2 P2RX4 MAFB MARCHF5 WDR7 KPNA5 LTBP3 BHLHE41 KPNA2 RPS6KA2 THAP8 NUP160 SNX4 EIF3CL YDJC ZMYND19 MAP2K5 MYL5 PPP6C EHHADH UBE4B CHIT1 ADCK2 THEMIS KIAA0825 ACADVL NELFCD ZSWIM5 PLVAP WHR1 TCF4 DPP8 PPT2 TCIRG1 TSPOAP1 ATXN7 PRR29 SERHL2 CCDC12 SEMA4G

Column: supplemental_information_bbaf531.xlsx-Table_S2-Unnamed_2; supplemental_information_bbaf531.xlsx-Table_S5-Table_S5_Comparative_Expression_Analysis_of_eGenes_in_Heterogeneous_Datasets
Genes (282): TET2 ZSWIM5 EVI2B LRRC7 UBE2G2 EHMT2 PRRT1 SHQ1 SPMAP1 TLE1 ASTE1 SCN4B RTCB PPP2R3A USP36 CPT1C TP53INP1 C5orf34 ADGRF3 SLCO4A1 SLC25A3 YDJC RGP1 CEP68 KPTN FCGR2C TMEM141 ZBTB46 MARCHF5 MAN2C1 CCDC137 NAPEPLD PFN2 VPS37D MAP2K5 AAR2 POMZP3 MTG1 SLC23A3 NELFCD GSTM2 EIF3C KCNJ11 CMIP KLHL9 SPNS1 SYNM ZNF35 ANAPC16 SPDYE18 EVI2A KLHL27 UBA7 OTUD4 DPP8 KPNA5 TEX10 PDGFC CPEB4 PRAM1 GBA2 ZFAND2A SNX4 GMCL1 SH2B1 HIBCH DMWD STX1A EHHADH WDR7 KANSL2 MLLT11 CASP3 PAIP1 THEMIS PDIA6 HTRA1 PPT2 ME2 NUDT16L1 DCUN1D4 POLDIP3 CARS1 FN3K CHST8 RNF145 HMGXB4 CHMP4B RPL8 ACADVL MRPL43 MYH7B MYL5 ADCK2 TAX1BP1 CLIP1 NF1 OPRL1 SNX11 OGFOD2 SIX5 MPHOSPH9 PHACTR4 TCIRG1 EIF3CL STEAP3 YTHDF2 NUP160 CHMP3 TRIP11 PLVAP TNXB PHF13 PARP10 NOMO1 ITGA3 ZNF383 CCSAP DVL2 ATP2A1 CNIH4 SLC49A3 FBXL22 BMP6 MAFF STIL TAF4B LGSN PIP4K2A LAMC1 ATP8B3 CPSF7 COQ10B ATXN7 RNASEK EXD2 TSPOAP1 PMPCB TRIM59 SERHL2 RANBP2 PARP6 DNASE2 MSANTD3 HELZ2 VLDLR SLC48A1 CHIT1 NRDE2 RFTN2 LTBP3 ZNF34 ZMYND19 ESYT2 RCBTB1 DPH2 SPATA2L MEGF9 ERO1B TWNK ANP32E PRR29 SNX18 ISCA2 MAP3K13 SIDT2 LPAR5 SPINK8 ANKS6 NPIPA2 RPAP1 RNASEH2C MNMIP1 MAPKBP1 PPP6C ARMC3 CASP7 INKA1 DHRS9 ZNF532 NPIPB2 TICAM1 BAZ1B ZNF713 RMC1 TSGA10 MRPL54 KBTBD7 RFT1 GALC CCDC12 MRM2 ACTN1 NME4 OCIAD1 TOR2A IMP3 GPX1 RAB4A TCF4 MPPED2 RNF43 ENO4 GIT1 RNASET2 ACOT2 TMEM63B BAIAP2L1 TMEM129 GIN1 NSG2 BCL2L13 UBE4B FKBPL GPAM LDHB MMS19 SNUPN PITPNM2 MYO5C SETD2 AP3B1 SEMA4G PNKD CD47 MAU2 RPS6KA2 KLHL22 COL27A1 APH1B MRPL50 BTRC MAFB FNBP4 CKM ELP2 AAMP IVD EIF5A2 HIVEP2 BHLHE41 CNPPD1 HELZ NUCKS1 OMG G3BP2 DSCC1 SHTN1 IL1RN ERAP1 PHIP FAM227B THAP8 P2RX4 KPNA2 ACOT4 FGFR1 CHD4 HERC4 DHTKD1 ATP13A1 ARFGAP3 URM1 ELAC1 ARFGEF2 WHR1 ZNFX1 RBMS1 MDM4 KIAA0825 CDCA7 ETF1 CCR4 NBEAL2 C11orf65 ELP6 NDUFC2 RAP2A ZFP82 TMEM40 OXCT2 RSRC2

Column: supplemental_information_bbaf531.xlsx-Table_S9-Table_S9_An_overview_of_the_experimental_research_on_pancreatic_cell_type_cis-eQTLs
Genes (9): ANP32E SLC23A3 STIL RBMS1 MLLT11 KLHL27 IL1RN ZSWIM5 SNX4
